Gene lists read by software from the paper's tables and supplementary files (Rummagene). Names were converted to human gene symbols, whatever the organism studied; row order is not kept.

Genes (12): ASMTL COMTD1 CSKMT ETFBKMT HEMK1 METTL25B METTL9 NDUFAF5 NDUFAF7 RSAD1 SETD4 SETD9
Column: FEB2-591-1641.nxml--Protein
Caption: others involved in the biogenesis of small molecules. The new catalogue presented here (Table **1**)  Known and possible protein methyltransferases in human mitochondriaHEMK1METTL12METTL20NDUFAF5NDUFAF7SETD9RSAD1COMTD1SETD4METTL9ASMTLRRNAD1

Paper: PMC5518231
